Gene lists read by software from the paper's tables and supplementary files (Rummagene). Names were converted to human gene symbols, whatever the organism studied; row order is not kept.

Genes (1982): A2M, ABCA8, ABCC3, ABHD11, ABHD17A, ABI3BP, ABO, ABRACL, ACAA1, ACAA2, ACADS, ACADVL, ACKR1, ACO2, ACOT13, ACSL5, ACSS2, ACTA2, ACTB, ACTG1, ACTG2, ACTN1, ACTN4, ACTR2, ACTR3, ADAM15, ADAMDEC1, ADAMTS1, ADD1, ADD3, ADGRF5, ADGRL4, ADH1B, ADH1C, ADIRF, ADM, ADRM1, AEBP1, AFDN, AFG3L2, AGPAT2, AGR2, AGR3, AHI1, AHNAK, AHR, AIF1, AK2, AKAP1, AKAP12, AKAP13, AKAP9, AKR1A1, ALCAM, ALDH1A1, ALDH2, ALKBH7, ALOX5AP, AMN, ANAPC11, ANAPC16, ANG, ANP32A, ANP32B, ANXA1, ANXA2, ANXA3, ANXA4, ANXA5, AOC1, AOC3, AOPEP, AP1M2, AP1S2, AP2M1, AP2S1, APBB1IP, APLNR, APLP2, APOE, APOLD1, APP, AQP1, ARF1, ARF4, ARGLU1, ARHGAP15, ARHGAP18, ARHGAP29, ARHGDIB, ARID5B, ARL2, ARL4A, ARL4C, ARL6IP1, ARL6IP4, ARL6IP5, ARLN, ARPC1A, ARPC1B, ARPC2, ARPC3, ARPC5, ARRB2, ASAH1, ASL, ASPH, ASS1, ATF3, ATF4, ATF7IP, ATOX1, ATP10B, ATP1A1, ATP1B1, ATP1B3, ATP2C2, ATP5F1A, ATP5F1B, ATP5F1C, ATP5F1D, ATP5F1E, ATP5IF1, ATP5MC1, ATP5MC2, ATP5MC3, ATP5ME, ATP5MF, ATP5MG, ATP5MJ, ATP5MK, ATP5PB, ATP5PD, ATP5PF, ATP5PO, ATP6AP1, ATP6AP2, ATP6V0B, ATP6V0C, ATP6V0E1, ATP6V1F, ATP6V1G1, ATP8B1, ATRAID, AURKAIP1, AVPI1, B2M, B3GNT7, BACC1, BAG1, BANF1, BANK1, BASP1, BAZ2B, BBLN, BCAM, BCAP29, BCAP31, BCL10, BCL2A1, BCL2L15, BCLAF1, BDH1, BEX3, BGN, BHLHE40, BIRC3, BLNK, BLOC1S1, BLVRB, BMP4, BMPR2, BNIP2, BNIP3L, BOLA3, BPTF, BRD2, BRI3, BRK1, BSG, BST2, BTF3, BTG1, BTG2, BUD31, C11orf58, C11orf96, C12orf57, C19orf33, C1QA, C1QB, C1QBP, C1QC, C1R, C1S, C1orf115, C1orf162, C1orf21, C1orf54, C2CD4B, C3AR1, C5AR1, C7, C9orf152, CA1, CA12, CA2, CACYBP, CADM1, CALCOCO2, CALCRL, CALD1, CALHM6, CALM1, CALM2, CALML4, CALU, CAMK2N1, CAMTA1, CANT1, CANX, CAP1, CAPG, CAPN1, CAPN2, CAPNS1, CAPZA2, CAPZB, CARD16, CASP6, CAST, CAV1, CAV2, CAVIN1, CAVIN2, CAVIN3, CBX3, CCDC14, CCDC47, CCDC50, CCDC80, CCDC85B, CCDC88A, CCL14, CCL15, CCL2, CCL3, CCL3L1, CCL4, CCL4L2, CCL5, CCN1, CCN2, CCND3, CCNG1, CCNI, CCNL1, CCPG1, CCR7, CCT2, CCT4, CCT8, CD14, CD151, CD163, CD164, CD19, CD2, CD22, CD24, CD2AP, CD302, CD320, CD34, CD36, CD37, CD3D, CD3E, CD3G, CD4, CD44, CD46, CD48, CD52, CD53, CD59, CD63, CD68, CD69, CD7, CD72, CD74, CD79A, CD79B, CD81, CD83, CD86, CD9, CD93, CD96, CD99, CDC37, CDC42, CDC42EP3, CDC42EP5, CDCA7, CDH1, CDH17, CDH19, CDH5, CDHR1, CDHR5, CDKN1A, CDV3, CDX1, CDX2, CEACAM5, CEBPB, CEBPD, CEBPG, CENPX, CERS6, CES2, CFAP20, CFD, CFH, CFI, CFL1, CFLAR, CFTR, CHCHD10, CHCHD2, CHD2, CHL1, CHMP1B, CHMP2A, CHMP3, CHMP5, CHP2, CHPT1, CHURC1, CIAO2A, CIAO2B, CIRBP, CISD3, CITED2, CKB, CKLF, CKMT1B, CKS2, CLDN3, CLDN4, CLDN5, CLDN7, CLEC14A, CLEC2B, CLEC2D, CLEC3B, CLIC1, CLIC2, CLIC4, CLINT1, CLK1, CLN3, CLTA, CLTB, CLU, CMAS, CMBL, CMPK1, CMTM3, CMTM6, CNBP, CNN1, CNN2, CNN3, CNPY2, CNPY3, CNTRL, COA3, COL14A1, COL15A1, COL18A1, COL1A1, COL1A2, COL28A1, COL3A1, COL4A1, COL4A2, COL5A1, COL5A2, COL6A1, COL6A2, COL6A3, COMMD6, COMT, COPS9, COQ9, CORO1A, COTL1, COX17, COX4I1, COX5A, COX5B, COX6A1, COX6B1, COX6C, COX7A1, COX7A2, COX7B, COX7C, COX8A, COXFA4, COXFA4L3, CPA3, CPE, CPVL, CREB3L1, CREG1, CRIP1, CRIP2, CRTAP, CRYAB, CS, CSDE1, CSF1R, CSK, CSNK2B, CSRNP1, CSRP1, CSRP2, CST3, CSTB, CTBP2, CTNNA1, CTNNAL1, CTNND1, CTSA, CTSB, CTSC, CTSD, CTSH, CTSK, CTSS, CTSZ, CUTA, CXCL12, CXCL14, CXCL16, CXCL2, CXCL3, CXCL8, CXCR4, CXCR5, CYB5A, CYB5R3, CYBA, CYBB, CYBRD1, CYC1, CYCS, CYGB, CYP2W1, CYP3A5, CYP51A1, CYRIB, CYSTM1, CYTIP, CYYR1, DAB2, DAD1, DAZAP2, DBI, DBNDD2, DCN, DCTPP1, DCXR, DDIT3, DDIT4, DDR1, DDT, DDX24, DDX3X, DDX5, DECR1, DEGS1, DEK, DEPP1, DGAT1, DHRS11, DIPK2B, DKK3, DLD, DNAJA1, DNAJB1, DNAJB6, DNAJC8, DNM2, DNPH1, DPP7, DPT, DRAP1, DSC2, DSG2, DSP, DST, DSTN, DUSP1, DUSP2, DUSP23, DUSP6, DUT, DYNC1I2, DYNC1LI2, DYNLL1, DYNLRB1, DYNLT1, EAF2, EBP, ECE1, ECH1, ECHS1, ECI1, ECM1, ECRG4, ECSCR, EDF1, EDIL3, EDN1, EEF1A1, EEF1B2, EEF1D, EEF1G, EFEMP1, EFEMP2, EFHD2, EFNA1, EFNB2, EGFL7, EGFL8, EGR1, EHD2, EHD4, EHF, EID1, EIF1, EIF1B, EIF2S2, EIF3F, EIF3H, EIF3I, EIF3K, EIF4A1, EIF4A2, EIF4A3, EIF4H, EIF5, ELAPOR1, ELF1, ELF3, ELK3, ELOB, ELOC, ELOVL1, EMC4, EMCN, EMILIN1, EML4, EMP1, EMP2, EMP3, ENG, ENO1, ENPP2, ENTPD1, ENTPD6, ENY2, EPAS1, EPB41L2, EPCAM, EPHX1, EPHX2, EPN1, EPS8, EPS8L2, EPS8L3, ERBB2, ERBB3, ERG, ERGIC3, ERH, ERN2, ERP29, ESAM, ESD, ESRP1, ESRRA, ETFA, ETFB, ETHE1, ETS1, ETS2, EVI2B, EVL, EWSR1, EZR, F11R, FABP1, FABP2, FABP4, FABP5, FAHD1, FAM107A, FAM107B, FAM114A1, FAM120A, FAM13C, FAM162A, FAM167B, FAM177A1, FAM3D, FAU, FBLN1, FBN1, FBXW5, FCER1G, FCER2, FCGR2A, FCGRT, FCMR, FDFT1, FDPS, FEZ2, FGF7, FGL2, FH, FHL1, FILIP1L, FIS1, FKBP1A, FKBP5, FLNA, FLOT1, FLT1, FN1, FNBP1, FNBP1L, FNBP4, FOLR2, FOS, FOSB, FOXP1, FRYL, FRZB, FSTL1, FTH1, FTL, FUS, FXYD1, FXYD3, FXYD5, FXYD6, FYB1, G3BP2, GABARAP, GABARAPL2, GADD45A, GADD45B, GALE, GALNT3, GALNT7, GAPDH, GAS6, GAS7, GASK1B, GBP4, GCC2, GDF15, GDI2, GFPT1, GFRA3, GFUS, GGA2, GGH, GGNBP2, GGT6, GIMAP1, GIMAP4, GIMAP5, GIMAP6, GIMAP7, GINM1, GIPC1, GLIPR1, GLRX, GLUL, GMDS, GMFG, GMNN, GNAI2, GNAS, GNB1, GNB2, GNG10, GNG11, GNG5, GNPTAB, GOLGA4, GOLGB1, GOLIM4, GOLM1, GOT2, GPA33, GPI, GPM6B, GPR15LG, GPR160, GPR18, GPR183, GPRC5A, GPSM3, GPX2, GPX3, GPX4, GRB2, GRINA, GRN, GSN, GSR, GSS, GSTA1, GSTK1, GSTO1, GSTP1, GTF3A, GUK1, GYPC, H1-0, H1-10, H2AJ, H2AZ1, H2AZ2, H3-3A, H3-3B, H4C3, HADH, HADHA, HBEGF, HCFC1R1, HCK, HCLS1, HCST, HDAC1, HDGF, HDGFL3, HDHD3, HDLBP, HEBP2, HEG1, HERPUD1, HES1, HES4, HEXB, HEXIM1, HIF1A, HIGD1A, HIGD2A, HINT1, HLA-A, HLA-B, HLA-C, HLA-DMA, HLA-DMB, HLA-DPA1, HLA-DPB1, HLA-DQA1, HLA-DQA2, HLA-DQB1, HLA-DRA, HLA-DRB1, HLA-E, HLA-F, HMGA1, HMGB1, HMGB2, HMGCS1, HMGCS2, HMGN1, HMGN2, HMGN3, HNMT, HNRNPA1, HNRNPA2B1, HNRNPA3, HNRNPAB, HNRNPC, HNRNPD, HNRNPDL, HNRNPF, HNRNPH1, HNRNPK, HNRNPU, HOXB13, HOXB7, HP1BP3, HSBP1, HSBP1L1, HSD11B2, HSD17B11, HSD17B12, HSP90AA1, HSP90AB1, HSP90B1, HSPA1A, HSPA1B, HSPA5, HSPA8, HSPA9, HSPB1, HSPB6, HSPD1, HSPE1, HSPG2, HSPH1, HTRA1, HVCN1, HYAL2, ICAM1, ICAM2, ID1, ID2, ID3, IDH1, IDH2, IDI1, IER2, IER3, IER3IP1, IER5, IFI16, IFI27, IFI30, IFI44L, IFI6, IFIT1, IFIT3, IFITM1, IFITM2, IFITM3, IFNGR1, IFRD1, IGF2BP2, IGFBP2, IGFBP3, IGFBP4, IGFBP5, IGFBP6, IGFBP7, IGSF6, IK, IL16, IL1B, IL1R1, IL2RG, IL32, IL33, IL3RA, IL6ST, IL7R, ILF3, ILK, IMP3, IMPA2, INPP1, INPP5D, IP6K2, IQGAP1, IQGAP2, IRAG2, IRF1, IRF2BP2, IRF8, ISCU, ISG15, ISG20, ITGA4, ITGA5, ITGA6, ITGB1, ITGB2, ITM2A, ITM2B, ITM2C, ITPRID2, IVNS1ABP, JAK1, JAM2, JAML, JCHAIN, JPT1, JTB, JUN, JUNB, JUND, JUP, KCNMB4, KCTD12, KDELR1, KDELR2, KLF10, KLF2, KLF3, KLF4, KLF5, KLF6, KLF9, KLHDC2, KLRB1, KMT2E, KRT10, KRT18, KRT19, KRT8, KRTCAP2, KRTCAP3, KTN1, L1CAM, LAD1, LAIR1, LAMA4, LAMB1, LAMC1, LAMP1, LAMTOR1, LAMTOR2, LAMTOR5, LAP3, LAPTM4A, LAPTM5, LBH, LBR, LCK, LCP1, LCP2, LDB2, LDHA, LDHB, LDLR, LEFTY1, LEPROT, LGALS1, LGALS2, LGALS3, LGALS3BP, LGALS4, LGALS9, LGI4, LGMN, LHFPL6, LIFR, LIMA1, LIMD2, LIMS1, LIMS2, LITAF, LLGL2, LMCD1, LMNA, LMO2, LMO4, LMO7, LMOD1, LPAR6, LPCAT4, LPP, LRATD1, LRP1, LRPAP1, LRPPRC, LRRC59, LRRFIP1, LRRFIP2, LSM2, LSM4, LSM7, LSP1, LSR, LST1, LTAP1, LTB, LTBP4, LUC7L3, LUM, LY6E, LY86, LY9, LYN, LYZ, M6PR, MACF1, MACROH2A1, MAFB, MAFF, MAGED2, MAGI3, MAL, MAL2, MALL, MAN2B1, MAOA, MAP1LC3A, MAP1LC3B, MAP3K20, MAP4, MAP7, MAPK13, MAPK3, MAPRE2, MARCKS, MARCKSL1, MATN2, MBD4, MBNL1, MCAM, MCL1, MCRIP2, MDH1, MDH2, MDK, MEF2C, METRN, MFAP4, MFGE8, MFSD1, MGAT1, MGAT4B, MGLL, MGP, MGST1, MGST2, MGST3, MIA, MICOS10, MIDN, MISP, MKRN1, MLEC, MLXIP, MMP2, MMRN1, MMRN2, MNDA, MOB1A, MORF4L1, MPC2, MPEG1, MPST, MPZ, MRC1, MRFAP1, MRPL12, MRPL13, MRPL14, MRPL33, MRPL41, MRPL51, MRPS18A, MRPS18C, MRPS25, MRPS33, MRPS35, MRPS5, MRTFB, MS4A1, MS4A4A, MS4A6A, MS4A7, MSN, MT-ATP6, MT-ATP8, MT-CO1, MT-CO2, MT-CO3, MT-CYB, MT-ND1, MT-ND2, MT-ND3, MT-ND4, MT-ND4L, MT-ND5, MT1E, MT1F, MT1G, MT1H, MT1M, MT1X, MT2A, MTCH2, MTDH, MTHFD2, MTIF3, MTUS1, MUC1, MUC12, MUC13, MUC3A, MUC4, MUC5B, MUSTN1, MVP, MX1, MXD1, MXRA5, MXRA8, MYADM, MYB, MYC, MYCT1, MYDGF, MYH11, MYH9, MYL12A, MYL12B, MYL6, MYL9, MYLK, MYO10, MYO1D, MYO6, MYOT, MZB1, MZT2B, NAA38, NACA, NAMPT, NANS, NAP1L1, NAPRT, NARS1, NBDY, NBL1, NBN, NCAM1, NCBP2AS2, NCF1, NCF4, NCOA4, NCOA7, NCOR1, NCOR2, NDRG1, NDRG2, NDUFA1, NDUFA10, NDUFA11, NDUFA12, NDUFA13, NDUFA2, NDUFA3, NDUFA5, NDUFA6, NDUFA7, NDUFA8, NDUFA9, NDUFAB1, NDUFB1, NDUFB10, NDUFB2, NDUFB3, NDUFB4, NDUFB6, NDUFB7, NDUFB8, NDUFB9, NDUFC1, NDUFC2, NDUFS1, NDUFS2, NDUFS3, NDUFS5, NDUFS6, NDUFS7, NDUFS8, NDUFV1, NDUFV3, NECTIN2, NEDD4L, NEDD8, NEDD9, NENF, NEO1, NET1, NEXN, NFE2L1, NFE2L2, NFIA, NFIB, NFKBIA, NFKBIZ, NGRN, NHERF2, NHP2, NICOL1, NID1, NINJ1, NME2, NNMT, NOP10, NOP53, NOP58, NOSTRIN, NOX1, NPC2, NPDC1, NPM1, NQO1, NR2F2, NR4A1, NR4A2, NRARP, NREP, NRIP1, NRN1, NRP1, NRXN1, NSD3, NUCB1, NUCB2, NUCKS1, NUCLEOLIN, NUDC, NUFIP2, NUPR1, NXPE1, NXPE4, OAF, OAT, OAZ1, OCIAD1, ODC1, OGN, OLFM4, OLFML3, OPTN, OST4, OSTC, OTUD1, OVOL1, P2RX5, P4HB, PABPC1, PAIP2, PAK2, PALLD, PALM2AKAP2, PALMD, PARK7, PARP1, PAWR, PCBD1, PCBP1, PCK1, PCK2, PCMTD1, PCOLCE, PDCD4, PDGFRA, PDHA1, PDIA3, PDIA6, PDK4, PDLIM1, PDLIM3, PDLIM7, PDXDC1, PDZK1IP1, PEA15, PEBP1, PECAM1, PERP, PFDN5, PFKL, PFN1, PGK1, PHACTR2, PHB1, PHF3, PHGR1, PHLDA2, PHPT1, PICALM, PIGR, PIM3, PITX1, PKN2, PKP2, PKP4, PLA2G2A, PLAAT3, PLAAT4, PLAC9, PLAT, PLAUR, PLBD1, PLCE1, PLD3, PLEK, PLEKHA2, PLEKHJ1, PLEKHO1, PLGRKT, PLIN2, PLK2, PLN, PLP1, PLP2, PLPP1, PLPP3, PLS1, PLS3, PLSCR1, PLVAP, PLXND1, PMAIP1, PMEPA1, PMP22, PNISR, PNKD, PNN, PNP, PNRC1, PNRC2, PODXL, POLD4, POLE4, POLR2H, POLR2L, POMP, PON2, POSTN, POU2F2, PPA1, PPA2, PPDPF, PPIA, PPIB, PPIC, PPIF, PPP1CA, PPP1R10, PPP1R12A, PPP1R12B, PPP1R14A, PPP1R14B, PPP1R14D, PPP1R15A, PPP1R15B, PPP1R1B, PPT1, PRAC1, PRCP, PRDX1, PRDX2, PRDX3, PRDX4, PRDX5, PRELID3B, PRIMA1, PRKAR1A, PRMT1, PRNP, PROCR, PRP4K, PRPF38B, PRPF40A, PRR13, PRR15L, PRRC2C, PRSS23, PRSS3, PRSS8, PRXL2A, PSAP, PSIP1, PSMA2, PSMA3, PSMA6, PSMA7, PSMB1, PSMB10, PSMB2, PSMB5, PSMB6, PSMB8, PSMB9, PSME1, PSME2, PTGES2, PTGS2, PTMA, PTMS, PTN, PTPN12, PTPRB, PTPRC, PTPRE, PTPRF, PTPRK, PTPRZ1, PTTG1IP, PXMP2, PYCARD, PYURF, QPRT, QSOX1, QTRT1, RAB11A, RAB11FIP1, RAB13, RAB1A, RAB25, RAB2A, RAB5C, RAB7A, RABAC1, RABL6, RAC1, RAC2, RACK1, RAD21, RALGPS2, RAMP2, RAMP3, RAN, RAP1B, RARRES1, RARRES2, RASD1, RASSF7, RBIS, RBM17, RBM25, RBM38, RBM39, RBM47, RBM8A, RBMS1, RBMX, RBP1, RBP7, RBPMS, RBX1, RCAN2, RCN1, RCSD1, RDX, REEP5, REL, REPIN1, RERGL, RESF1, REXO2, RGCC, RGS1, RGS10, RGS2, RGS5, RHEB, RHOA, RHOB, RHOC, RHOG, RHOH, RIOK3, RNASE1, RNASE4, RNASE6, RNASEK, RNASET2, RND3, RNF130, RNF181, RNF186, RNF213, RNF7, RNH1, RNPEP, RPL10, RPL10A, RPL11, RPL12, RPL13, RPL13A, RPL14, RPL15, RPL17, RPL18, RPL18A, RPL19, RPL21, RPL22, RPL22L1, RPL23, RPL23A, RPL24, RPL26, RPL27, RPL27A, RPL28, RPL3, RPL30, RPL31, RPL32, RPL34, RPL35, RPL36A, RPL37, RPL37A, RPL38, RPL39, RPL4, RPL41, RPL5, RPL6, RPL7, RPL7A, RPL8, RPL9, RPLP0, RPLP1, RPLP2, RPN2, RPS10, RPS11, RPS12, RPS13, RPS14, RPS15, RPS15A, RPS16, RPS17, RPS18, RPS19, RPS2, RPS20, RPS21, RPS23, RPS24, RPS25, RPS26, RPS27, RPS27A, RPS27L, RPS28, RPS29, RPS3, RPS3A, RPS4X, RPS5, RPS6, RPS7, RPS8, RPS9, RPSA, RRBP1, RSL1D1, RSRC2, RSRP1, RSU1, RTF2, RTL8C, RTN4, S100A10, S100A11, S100A13, S100A14, S100A16, S100A4, S100A6, S100B, S100P, S1PR1, SAMHD1, SAMSN1, SARAF, SASH1, SAT1, SATB2, SBDS, SCAF11, SCAND1, SCARB2, SCN7A, SCP2, SDC2, SDC4, SDCBP, SDF4, SDHA, SDHB, SDHD, SEC11A, SEC14L1, SEC31A, SEC62, SELENBP1, SELENOF, SELENOH, SELENOK, SELENOM, SELENOP, SELENOW, SEM1, SEMA3B, SEMA3C, SEPHS2, SEPTIN1, SEPTIN10, SEPTIN2, SEPTIN6, SEPTIN7, SEPTIN9, SERBP1, SERINC1, SERINC2, SERINC3, SERP1, SERPINA1, SERPINB1, SERPINB6, SERPINF1, SERPING1, SERPINH1, SET, SF3B1, SF3B6, SFN, SFPQ, SGCB, SGCE, SGK1, SH3BGRL, SH3BGRL3, SH3BP5, SH3GLB1, SH3YL1, SHISA5, SIAE, SIVA1, SKP1, SLC12A2, SLC1A5, SLC25A1, SLC25A24, SLC25A3, SLC25A39, SLC25A5, SLC25A6, SLC26A2, SLC28A2, SLC2A3, SLC35A3, SLC39A5, SLC39A8, SLC40A1, SLC44A1, SLC44A4, SLC4A4, SLC67A1, SLCO2A1, SLFN5, SLIRP, SLK, SLPI, SLTM, SMAGP, SMAP2, SMARCA5, SMARCE1, SMC5, SMCHD1, SMIM14, SMIM22, SNCG, SNRPB, SNU13, SNX2, SNX3, SNX5, SNX6, SOCS3, SOD1, SOD2, SOD3, SON, SORBS2, SOX10, SOX18, SOX4, SOX9, SP100, SP110, SPARC, SPARCL1, SPATS2L, SPI1, SPINK1, SPINT1, SPINT2, SPNS2, SPON2, SPRY1, SPTBN1, SQOR, SQSTM1, SRGN, SRI, SRP14, SRP9, SRPK1, SRRM1, SRRM2, SRSF10, SRSF2, SRSF3, SRSF5, SRSF7, SSR2, SSR4, ST13, ST14, ST6GAL1, ST6GALNAC1, ST6GALNAC6, STAB1, STAP2, STARD10, STAT1, STAT3, STING1, STK17A, STK17B, STMN1, STMN2, STOM, STRBP, STX7, SUCLG1, SUCLG2, SULT1A1, SULT1B1, SUMO1, SUMO2, SUN1, SUPT4H1, SUPT5H, SWAP70, SYNE2, SYNGR2, SYNPO2, SYPL1, SYTL2, TACC1, TAF10, TAF1D, TAF7, TAGAP, TAGLN, TAGLN2, TALDO1, TAX1BP3, TBCA, TBCB, TCEA1, TCEA3, TCEAL4, TCEAL9, TCF21, TCF25, TCF4, TCF7, TCIM, TCL1A, TDP2, TEK, TERF2IP, TFF3, TFPI, TFRC, TGFB1I1, TGFBI, TGFBR2, TGIF1, THBD, THRAP3, THY1, TIMM13, TIMP1, TIMP2, TIMP3, TINAGL1, TJP1, TKT, TLE5, TLN1, TM4SF1, TM4SF18, TM9SF2, TM9SF3, TMBIM1, TMBIM4, TMBIM6, TMC5, TMED9, TMEM106C, TMEM109, TMEM123, TMEM141, TMEM14C, TMEM176A, TMEM176B, TMEM179B, TMEM204, TMEM205, TMEM219, TMEM230, TMEM243, TMEM258, TMEM259, TMEM35B, TMEM45B, TMEM50A, TMEM54, TMEM59, TMEM88, TMEM98, TMOD3, TMPRSS2, TMPRSS4, TMSB10, TMSB4X, TNFAIP3, TNFAIP8, TNFRSF11A, TNFRSF14, TNFRSF1A, TNFSF10, TOB1, TOMM7, TPD52, TPI1, TPM1, TPM2, TPM3, TPM4, TPP1, TPPP3, TPR, TPSAB1, TPSB2, TPT1, TRA2B, TRABD2A, TRAM1, TRIB1, TRIM2, TRMT112, TSC22D1, TSC22D3, TSPAN1, TSPAN13, TSPAN14, TSPAN3, TSPAN4, TSPAN6, TSPAN7, TSPAN8, TSPO, TSPYL2, TST, TSTD1, TTC3, TUBA1A, TUBA1B, TUBA1C, TUBA4A, TUBB, TUBB4B, TUBB6, TUFM, TXN, TXNDC17, TXNIP, TYMP, TYROBP, UACA, UAP1, UBA2, UBA52, UBALD2, UBB, UBC, UBE2D2, UBE2D3, UBE2E3, UBE2J1, UBE2L6, UBE2N, UBE2S, UBL5, UBXN4, UCP2, UFC1, UGDH, UGP2, UGT2A3, UQCR10, UQCR11, UQCRB, UQCRC1, UQCRC2, UQCRFS1, UQCRH, UQCRQ, USH1C, USP53, UTRN, VAMP2, VAMP3, VAMP5, VAMP8, VCAN, VCL, VDAC1, VDAC2, VEGFA, VIL1, VIM, VKORC1, VMP1, VPREB3, VSIG2, VSIR, VWA1, VWF, WARS1, WASF2, WDR1, WDR83OS, WFDC1, WFDC2, WIPF1, WNK1, WSB1, WWTR1, XAF1, XBP1, YBX1, YBX3, YME1L1, YPEL5, YWHAB, YWHAE, YWHAH, YWHAQ, YWHAZ, ZBTB7A, ZC3H12A, ZEB1, ZEB2, ZFAND5, ZFP36, ZFP36L1, ZFP36L2, ZKSCAN1, ZNF331, ZNF622, ZNF664, ZNF706, ZNHIT1, ZRANB2, ZYX
Column: EMS210296-supplement-data_file_S2.xlsx-Sheet1-Unnamed_6

Paper: PMC7618341 (part 1 of 3)
